Paper: PMC12420692 (part 4 of 5)
Gene lists read by software from the paper's tables and supplementary files (Rummagene). Names were converted to human gene symbols, whatever the organism studied; row order is not kept.

Column: 11060_2025_5151_MOESM1_ESM.xlsx-S_Table_17-Unnamed_3
Genes (1020): AQP4 TXN EPB41L2 RPL28 MTHFD1 CFL1 GFAP GOT2 NQO1 YWHAH RPL12 SEPTIN8 RPS7 MATR3 GBE1 TPM4 F2 MYH10 PSMA7 FLNB C4BPA PGM1 TUBA4A RUFY3 NID2 PLG CANX SLC4A4 PPP2CA TRMT2A GSTK1 SERPINC1 PPP2R2A PRKAR2A MBP RAB7A RPL6 FBXO2 SERPINF1 ARHGDIB YARS1 LRPPRC GSTM3 GAA EEF1D RPL10A ADH5 FSCN1 SPTBN1 SYNGR1 ATP5F1B HMGN2 MLEC APEH APOC3 CBX3 CDC42 WDR1 AP2B1 LRPAP1 PSMC6 DYNLRB1 ARF6 ITIH1 AHNAK KHDRBS3 LCP1 ACTN1 S100A13 SUCLG1 UBE2L3 SERPINB1 CD81 RPL21 VIM MAP2 PLS3 CTSG GSTP1 C5 TMPO COX4I1 AKR1A1 CAMK2A ALDH7A1 DPYSL2 SLC1A3 CCT7 EEF1G STX1B LMNB2 ACOT13 RPL3 NME1 DSTN ACTR2 ENPP6 VAPA LPP AHCYL2 FIS1 SNRPD2 CDC42EP4 EZR NSF PDAP1 NDUFV2 S100B RAB18 CTSB SNCB SOD2 IDH3A NDUFS3 CADM2 DYNC1I2 VCAN ARPC1A PAFAH1B1 SH3BGRL NAP1L1 ANK1 ALCAM CORO1B NNT HIP1 GLO1 BASP1 KATNAL2 PSMC1 PRDX4 FABP7 PGM2L1 NDRG1 SEPTIN7 FLNA PAFAH1B2 ATP5F1D EWSR1 H1-0 HEBP1 PSME2 VCL DNAJA1 ACAA2 DNM1L OXCT1 CRKL DPYSL5 GATM S100A11 C9 RO60 ALDH9A1 QKI NDUFA11 CHI3L1 STMN2 IMMT TMX1 CUTA ATP5PB BDH2 PAICS SRSF5 H1-4 ADD3 RPLP2 CRYL1 NT5E UBE2V1 SNCA CNTN1 VAT1 OGDH TMED2 ATP2A2 ATP5F1A SERBP1 H1-3 RAB1B AK3 VDAC3 NEFH SNCG TUBB2B COL4A1 ELAVL1 PA2G4 ERP29 SEC22B ANKFY1 RPL30 VDAC1 GAPDH SEC14L2 HP1BP3 FN1 COL6A3 IDH2 HIBADH IGLL5 GLS MDH1 PLP1 MAPT CHMP4B HSPG2 LMAN2 HSP90AB1 ATP5F1C CLTA CLTC NAPA KARS1 RPS25 RAB35 CFL2 RPL24 LASP1 HBA1 SBDS COX7A2 SLC25A5 CLIC1 ETFB KNG1 TXNDC5 CKB COPG1 MTURN SERPING1 ATP1B2 APOD SSBP1 RPL35 U2AF2 CAST COPS4 RANBP1 SF3B1 HMGB2 S100A9 TPD52L2 ACP1 GSS ALDH5A1 RALA SEC31A MAPK3 KTN1 ATP6V1D PFKP PACSIN2 SIRT2 UQCRC2 SDHA CRMP1 STRAP MANF ELOB CIRBP CYB5R3 ALDH2 ATP1A1 HMGA1 FAHD1 COX6C GNAO1 ITGB1 PRKCA LDHA ACADVL PGD SEPTIN9 AKR1B1 COL6A2 HSPA4 TPM3 RPL35A PEA15 CSRP2 NPM1 RTCB MGST3 CKAP5 CLIP2 ALDH6A1 XRCC6 RPS4X PSMC2 S100A4 CSRP1 NARS1 PDIA3 NASP ANP32E MVP CCT8 CLTCL1 COPS6 GANAB PSMC4 GCA PGLS GAP43 RAB14 TUBB4B RAC1 DHX9 HBB EPHX1 BANF1 MAP1B COX8A PPIA HMGN4 ASPH TIMM13 RPS13 NPEPPS ANXA7 TAGLN ENO1 NNMT PSMA5 CST3 PSAT1 LMNB1 CRABP1 FH APOE ANXA2 GLUD1 CA3 AHCY CD99 SYN1 ACAT1 DUSP3 DYNLL2 HSPD1 CA1 PRDX1 SUB1 GNG7 ETFA ARHGDIA PFKL AFG3L2 G6PD RPN1 RPL7 GSN PTPRZ1 HNRNPH1 RBMX CRYZ ARPC2 NDUFV1 YKT6 GATD3 TUBB RPL8 FLNC DCLK1 CHMP1A HNRNPF S100A10 GNG12 COPB1 GNAS ALYREF RBP1 NUCLEOLIN ALDOA TALDO1 EIF4G1 DNAJB11 GNB1 RTN1 PDCD6IP IGL CYB5B TMED10 MGST1 RTRAF COX5A RDX OTUB1 GLOD4 TTR VDAC2 CSTB BCAP31 CHCHD3 GALK1 ACTR3 CAPS SYNCRIP DBNL NAXE FGG RUVBL1 HBA2 CCT3 PSMC3 LTA4H THY1 LMNA HBD GPD2 RAD23B LGALSL WDR11 PDIA6 ALDH1L1 DLST BLVRA DPP3 ATP1A3 HSPE1 IQGAP1 RAB2A HNRNPA3 GPS1 AGT TGM2 PCMT1 PPBP TLN1 SERPINB9 HNRNPA1 COX5B ILF3 EIF2S1 S100A8 CYRIB CALD1 TAGLN3 PYGL RPS17 GOT1 H1-2 SRSF7 P4HB RPL5 ARHGAP1 MAT2A ACLY WASL HNRNPC RAN H4C1 PACSIN1 USP5 RPN2 APOA1 CCDC90B ENSA APOA2 AFM ADD1 MAPRE1 SLC25A3 SACM1L AK2 SIRPA PSMD1 SRSF1 PPA1 REEP5 SCRN1 RHEB VPS35 HNRNPH3 CAPZA1 S100A1 APOB F13A1 CCDC124 ATP6V1E1 PTMA MYL6 TOMM70 HSPA12A AP2A2 HNRNPM GDI1 PSMD11 CD59 EPB41L3 ECH1 PFDN4 CRYAB DPYSL3 AARS1 ATP6V1H ALAD CLTB NUDC QDPR YWHAB ASS1 DDAH1 H1-10 COMT ZNF648 RAB10 TSG101 LGALS1 PGK1 IMPA1 EPRS1 CCT5 ANXA5 CFH PODXL SERPINH1 SSB RPL29 ARPC1B SLC4A1 TUFM CP RPL22 AP2A1 RPLP0 TUBB2A MDH2 FBN1 COXFA4 PARK7 NAP1L4 FAU YWHAE TNC RSU1 BSG SERPIND1 COX7C PRXL2A HNMT DNAJA2 APEX1 STX1A PPIB CD44 IPO5 CD9 POSTN PARP1 FGF1 APOC1 RIDA CBR1 LETM1 PGM3 SND1 NEFM HNRNPU SH3BGRL3 RAB8B PDIA4 CALU CAND1 VTN SAE1 PRDX3 RPS9 YBX1 COL6A1 RPS11 ACTN4 IQGAP2 NSFL1C HPCAL1 ALOX5AP PICALM RPL9 GLRX STXBP1 SUCLA2 LANCL2 PHB1 HMGN1 HACD2 RPSA ATP5MK YWHAQ EEF2 GPD1L PRKCSH NDUFS1 ATP5PO HM13 CYCS PFN2 SLC25A12 RPS19 COL4A2 A2M PPP2R1A MAP1A TAGLN2 ARL3 TPI1 ERO1A PRDX6 H1-5 UGP2 TCP1 CAV1 AP2S1 S100A6 LAMC1 ENO2 DECR1 TOMM20 NDUFS4 UFM1 RALB DLD SFXN1 RBBP4 PHPT1 KHSRP HPRT1 BGN TPPP3 LAMTOR1 APMAP VAPB PDHB HNRNPK HDGF ARPC5 PNP CORO1C SERPINA1 HSPB1 TUBB4A FLOT2 LSAMP RPL19 RPS23 COPA HSPA5 RCN1 CCT6A HNRNPD RPL14 KPNB1 SELENBP1 HADHA NAMPT TXNL1 PFN1 TBCA CTNNB1 PRNP ESD HADH RHOC PPA2 MOG CNP MARCKSL1 RPL7A SLC25A4 IDH1 RPL13 TRIM33 STIP1 SNX3 RAB23 CFB SLC25A28 HNRNPA0 NEFL SEPTIN3 HSP90B1 TPM1 DYNC1LI2 TFG BCAN SLC25A1 VPS29 PSMD14 HSP90AA1 DCN PPP5C TKT HACD3 TMEM205 RPL11 AK4 UGGT1 G3BP1 RPL23 HPX EIF4H MT-CO2 ATIC ANXA11 MT2A NCAM1 CAPZB RUVBL2 VSNL1 TPT1 COL3A1 LDHB CAP1 YWHAG MPO NUCKS1 LUM GNAI2 HSD17B10 EFEMP1 AP2M1 RAB5C GPX1 MXRA7 MACROH2A1 SHMT2 RPS2 NAPG GSTO1 EEA1 TGFBI SRI ABAT ANXA1 PPIF MYH9 PSMA1 ATP5MG GDI2 AKR7A2 NCEH1 B2M BIN1 SLC25A11 NONO ATP1A2 PLEC PTGES3 IPO7 ATP6V1B2 ERLIN2 SRP14 PSMD2 CKAP4 PCBP1 RAB1A CNN3 PSMA6 NDUFA2 SCP2 ABHD10 PKM CNDP2 AGFG1 SEPTIN5 LANCL1 YWHAZ CDC37 PYGB RPL4 GPM6A FLOT1 ADPRS PGM2 PLP2 INA SURF4 MAOB FGA ALDOC HADHB DCTN2 GLTP LUC7L2 MT3 PFDN5 SERPINA3 ZYX DPYSL4 LTF RPL18 HNRNPR H2AX DDOST EMILIN1 ACO2 UBA6 ANP32A DARS1 NES TYMP TMEM109 STMN1 VCP ATP1B1 CS CCT4 FHL1 LGALS3 FASN HINT1 CORO1A SSR1 MARCKS SLC3A2 AQP1 GSTM2 RPS18 CTTN UCHL1 RAB6B FGB AKAP12 DENR RNPEP FKBP4 ERH KIF5B COL1A1 SRP9 WARS1 RTN4 CAPNS1 RPS8 HNRNPL SEC61G RPL34 CALR COL1A2 RPS14 AK1 CEND1 EIF4E PDHA1 MIF GNG2 S100A16 PRDX2 XRCC5 ARF5 PCBP2 RPA1 RPS16 ITIH4 TBCB PTBP1 ITIH2 OXSR1 RPS5 ARPC3 RPS3 TRIM28 ALDH4A1 SF3B2 OLA1 S100A12 RRBP1 LGALS3BP LAP3 CAT CCT2 TUBB3 TIMM9 GC RNH1 COTL1 PSME1 RPL27 AZGP1 TPPP ORM1 PTMS LARS1 DYNC1H1 ATP2B1 NDUFB3 RAB31 NDRG2 SFPQ UBA1 GSPT1 ANXA4 ANXA6 RPL31 FABP3 UQCRC1 GYG1 CTSD PHGDH GSTZ1 FKBP3 RPS3A GPNMB ATP5ME SOD1 ATP6V0D1 HSPA8 PCCB PFKM TMT1A PLPP3 ATP2B4 APOA4 RPS6 PRDX5 HEPACAM NDUFB11 CA2 UQCR10 STOM LRP1 PTGR1 ARF4 RALY SLC25A6 GLUL LAMP1 FABP5 PURA COX6B1 AHCYL1 SARNP EIF3H C1QC LMAN1 HSPA9 EIF4A1 ATP6V1C1 CLU HYOU1 SKP1 NUTF2 ENOPH1 DBI SYN2 PSMB7 ACTR1A ATP5PF CD47 MOGS UBQLN2 IVD HSD17B4 GNB2 HBE1 CLIC4 RARS1 DNM1 LAMTOR2 GPI CAPG NHERF1 FKBP2 MSN ANK2 SYNGR2 CAPN1 HP PAFAH1B3 TF PRKDC CMBL CAMK2D ASRGL1 ALDH1A1 MAP4 SNRPA DAD1 RPLP1 TNR PSMD3 PSMB6 HSD17B12 DYNLL1 SFN FARSA OCIAD1 PLIN3 KRAS PGAM1 C3 RPL38 RPS20 GRHPR CRK FARSB SLC16A1 ATP6V1A SPTAN1 CDS2 SLC1A2 HNRNPA2B1 PALM MAPK1 CAPZA2 HNRNPDL RPL27A PHB2 PEBP1 BLVRB HK1 EFHD2 A1BG PSAP RACK1 SEPTIN11 RPL32 SEC23A RTN3

Column: 11060_2025_5151_MOESM1_ESM.xlsx-S_Table_18-S_Table_18_Summary_of_protein_group_collapsing_to_unique_gene_symbols_for_WHO_Grade_2
Genes (1339): CD81 CCT6B SPP1 CAT EWSR1 SRP14 HNRNPA3 COPA HSPB1 COL4A1 CDK14 ATP5MC3 ERLIN1 ATP1B2 GALK1 EEF2 IGLL5 PSME2 CYB5R3 RPS16 CNN3 EIF3H ATP2B1 HNRNPCL4 RPL14 DNM2 RPL7A SRI PLS3 SLC4A1 PTMA LGALS3 CLIC1 MT1A TPM2 STOM MOGS CNP ALAD CNN2 LMAN2 SERPINH1 AHNAK RPL26 SLC25A22 PGLS SEPTIN14 STMN1 EEF1E1 LDHA SIRT2 BCAP31 PRNP PPA1 EIF2S1 TKT POSTN CALR CLIC4 PDIA4 ATP2A3 NDUFS1 PA2G4 CAMK2D TBCA KRAS PTBP3 PDHA1 MACF1 ACTA2 RPS7 GNAT1 TUBB3 GPD2 U2AF1L4 REEP5 ATP6V1C1 RPS11 PACSIN2 PRXL2A HK1 HBA1 TPT1 H2AC6 EHD1 TUBB4A LMNA C3 HNRNPA2B1 GOT1 TUBA1A PPA2 HM13 C4BPA COPS4 NONO CCDC90B RPS20 PRDX6 PDIA3 FN1 DEFA3 LRP1 SHMT2 STX1B DNAJA2 STIP1 SEPTIN8 CORO1A PSMA7 SEC61A1 PACSIN1 TOMM70 CORO1B RDX TAGLN ACTB CYB5B GPI SEPTIN3 TPM3 HNRNPF NDUFS4 FLOT2 PLIN3 PCBP3 ADD1 NEFL ENSA HSPE1-MOB4 TNR SERPINA2 APOE ARF5 KTN1 SH3BGRL LTF UBA6 MAP2 PSMC3 SRSF1 CALM1 SUCLA2 LAMTOR1 H2BC1 TUBB6 RPL8 TXNDC5 RAB10 CCT8 CAPZA2 STX1A MYH14 LRPPRC COX6C GRHPR TNPO1 COPB1 PTGES3 PRPH APOC1 PGAM2 CCT5 PPP3CB TUBB2A H1-2 NME1 RPL38 NPM1 FLOT1 G6PD S100A6 AFG2A RARS1 CTSG ATP6V1E2 TFG CFL2 RAP2A EPPK1 HSD17B4 HPR NDUFB11 EEF1D LGALS3BP TRIM33 CNDP2 TBCB SUB1 RPL18 DCTN2 ORM1 CRYAB PCCB CAND1 LAP3 FAU SNCG CLTB UBC AP2A1 UQCRC1 RAD23A RTN4 DARS1 H2AC4 HSPA9 ETFA SYT1 MYL12B S100A16 ATP5F1A RPS23 RAB11B TMED2 LCP1 CDK5 HMGN4 ABHD10 SAR1B TMSB10 UBE2L3 MAP1A TAGLN3 ACLY BLVRA KRT84 ATP2A2 MT1H ATP5ME CAPN1 CAPZB GSTM4 COL3A1 HIBADH ARF1 DDX19A GSS MSN EPB41L3 HMGN2 PSMB6 AARS1 PCBP1 BSG ATP5MK RPL31 RPL35A CALM2 H2AC20 AK4 SERPIND1 ST13 IDH2 EHD2 HACD2 H2BC17 CDC37 HPRT1 VSNL1 ANXA11 FARSB NUTF2 HNRNPA1 CA3 WARS1 PKIB AFG3L2 DYNC1LI2 OXSR1 HMGA1 LDHC KHDRBS3 MARCKSL1 FKBP4 COL4A2 NDUFS3 RAB5C HNRNPK FBXO2 SERBP1 CTBP1 RAB8B SBDS RPL13 EIF2S3B SERPINF1 SRSF7 GNAT2 PTPRZ1 CD9 SPECC1L DLD GBP3 C11orf58 ELAVL1 RAB3B RAB7A TCP1 LDHB PYGB SSBP1 ASS1 TMEM205 ECH1 LANCL2 CAPNS1 PFDN4 FGB RPL6 TUBA3E COPG1 H1-6 TOMM20 DNAJB11 PLP2 ALDOB ACTG1 HNMT S100A8 RHOA RBMXL3 EIF2S3 H2AC25 HEBP1 H2AZ1 H2BC14 PCBP4 ILF3 BGN RTN1 ATP1B1 SOD2 SEC22B TAF15 ATP2B4 CP HADHB TIMM13 SERPINB9 ANXA2 PPP5C NUDC SLC3A2 SLC16A1 CST3 AHCYL1 CCT6A GSTP1 TF PHB1 RAB15 YARS1 MACROH2A1 PAFAH1B1 SYNGR1 WDR11 SPTB AP2S1 CAPG TUBAL3 NDUFA2 IDH3A GAA RPS4Y1 C4B TMED10 RPS17 SNRPD2 SLC1A6 CRKL HNRNPA0 UBB EEA1 MAPT FLNA CDK12 PSMC4 LANCL1 SDHA HNRNPM RPLP2 QDPR VCP TUBB2B ATP4A CDK13 H2AC18 COXFA4 RPL9 ATP5F1B KARS1 GNG12 LSAMP C5 SARNP THY1 IPO7 MT1G MAOA RALY RPA1 GNAT3 DHX9 FGG RPS25 CHMP1A TLN2 PTBP1 SEC61G COL11A1 RPL11 RBMXL2 RPS2 AGFG1 ACTR1B TALDO1 DUSP3 EFTUD2 APOA4 HYOU1 SAR1A RHOC TNPO2 RPL3 SEPTIN11 IGL GNB1 MYH11 AK2 HNRNPL KPNB1 HSPE1 HNRNPC ARHGDIB DNM1L RO60 SSR1 NEDD8 S100A12 FGA PURA H2BC13 XRCC6 RPS18 PSMC1 ARPC4-TTLL3 RUVBL2 ACTN2 PGM2L1 YWHAG ATIC CRMP1 EIF4H RAC3 GATM GLOD4 EIF5A2 PALM ATP1A3 VAT1 VCL CTSD ALOX5AP YWHAZ IQGAP1 SF3B1 PRDX4 HSPA2 NT5E H2BC5 ADPRS PPIAL4C HNRNPCL2 ARL3 DDAH2 KHDRBS1 ACTG2 DDX17 ACAA2 RAB11A PFKP FSCN1 PRDX2 PSMD11 GANAB ANP32A MPO SLC25A31 C9 SEC31A MYH9 DEFA1 CLTA NME2 CDC42EP4 VIM TMEM109 GPD1L TMPO POTEF HBB VDAC2 GNAI3 CDK1 ATP6V1A RCN1 AHCYL2 CFL1 GCA S100A10 ATP6V1D DYNLRB2 RAB6B CSRP2 KHSRP ANK2 NDUFA11 H1-0 APOA2 PGM2 RPL23 MBP CRABP1 HADH LAMC1 TPM1 CYCS ATP2A1 DPYSL4 HNRNPH1 CA2 S100B SEPTIN7 YBX1 RPL5 RPN1 ATP1A2 ANP32E PARK7 TSG101 G3BP1 RAC1 VAPB NPTN CA1 CTSB RPL34 CHMP4B GLUL EIF4E NNT PPP2CB CFH H2AC14 ALDH4A1 DPYSL2 VAMP2 PLG ASPH YWHAH CAP1 TMT1A NEFM ACTR1A GPM6A HEPACAM RAB3A PTGR1 HNRNPDL UBA52 UCHL1 PAFAH1B3 PRKCSH RHOG TTR ATP6V1E1 CCT7 IMPA1 CTNNB1 GNAL STRAP UBE2V1 PRDX5 ACTN3 H1-4 DDX5 CTNNA1 PDAP1 RPS5 PPP2R1A RNPEP TNC GYG1 ANXA1 EEF1G COX5B HKDC1 HSP90AA1 PPIA RAB8A COTL1 MVP SEC14L2 PRKDC PGD TXN LGALS1 FGF1 HINT1 ANXA5 RPL27A HSD17B12 CUTA PABPC1 GNAQ TUBA1B DAD1 BCAN HIP1 SERPING1 DBI MOG AGT HNRNPR MLEC HNRNPCL1 ERH VAMP3 FHL1 AQP1 ANXA4 ATP1A1 PARP1 RBMX VPS35 INA PEA15 PSMC2 SYT2 ATP5PF GAPDH APOD MYL6 SIRPB1 RPS27A COX4I1 HPCAL1 KHDRBS2 PFN1 PSMA8 HLA-B SUMO2 APEH TPM4 DYNLL1 S100A13 MYL6B RPL17-C18orf32 FLNB RHOJ CD44 NAXE HSPA5 MT-CO2 CYRIB VDAC1 OXCT1 MDH2 RPL10A SNRPA SLC1A2 UQCRFS1 MGST3 SPTBN2 PYGM H2AX TUBA4A GLS CKMT1B CAMK2A PICALM RPL29 DNAJA1 GSTO1 PSMC5 RAB31 ANK1 EPB41L2 HBA2 H2BC21 KNG1 ALYREF TIMM9 NSFL1C EEF1A1 SFXN1 RPL28 EIF4G1 SLC25A5 SNCA CDK17 PPIB FBN1 ATP5MC1 S100A11 HACD3 WASL IMMT SERPINA1 PZP ATP6V1B2 GSTZ1 KPNA3 CSRP1 PDIA6 ALDH7A1 GDI2 ANXA7 ADD3 HSPA12A RHOQ MAP1B H1-3 NAP1L4 GLTP SUMO4 UQCRH ANP32B TXNL1 FAHD1 SACM1L B2M COL6A3 PHPT1 PGAM4 RPS13 SLC25A1 CD99 SRSF3 AZGP1 TUBB4B ATP12A LUM GBE1 QKI HSPA1A AQP4 CTBP2 NQO1 SNCB ARHGAP1 SH3GL1 NAMPT CCT2 ATP5PO PNP GLO1 RSU1 ANKFY1 HNRNPU RAD23B CRK PHGDH MYL12A ARF4 ERLIN2 PRMT1 ACOT13 DDX39A MTHFD1 LARS1 MAP4 CKAP4 ITIH1 RTN3 EIF4A1 HSPA1B C1QC PSMD14 ALDH2 PPIF GNAS PCBP2 VPS4A GBP1 DYNC1I2 AP2A2 ATP2B2 COX5A FABP3 ACP1 CAST ENOPH1 IPO5 NDRG2 FABP7 ITGB1 SETSIP DYNC1H1 HBG1 YWHAE BANF1 ENO3 SEPTIN9 H3-3B PKM SERPINB1 LGALSL GAP43 PPP3CA RPS27 CS MAT2A RAB6C CALD1 MAOB TUBB8 DYNLRB1 LAMP1 DCN U2AF1 RUVBL1 STMN2 EIF5A PSMD3 CKAP5 P4HB HBG2 CDK3 GNA11 SLC25A11 PFKL GSTM2 H2AC12 AKR1A1 PFKM COL1A1 SERPINA3 SAE1 H2AC7 TRMT2A PPP1CA ACTR3 ATP5MC2 APOB YKT6 SELENBP1 CTTN FKBP3 PRKAR2A PSMA6 MXRA7 CDK6 RIDA MGST1 CCDC124 PRKACB RAB6A H2AZ2 EFEMP1 RPN2 RAB2A APMAP ENPP6 S100A9 HNRNPCL3 GLUD1 EPHX1 ATP5F1D DPYSL3 HADHA APEX1 NES H2BC18 NDRG1 AK1 RAB3D DNM3 DDOST RPS3 GPX1 PABPC4 FKBP1A MAPRE1 RBBP4 CMBL PPIAL4E RPLP0 RPL17 SURF4 GNAI2 CADM2 F13A1 VTN ATP5MG GMFB PGAM1 ETFB ACAT1 SYN3 RUFY3 DBNL ATP1A4 SRP9 SKP1 AKR1B1 TUFM CLTCL1 NPEPPS H2BC15 CRYZ APOC3 OLA1 ALDH5A1 CSTB RPL26L1 UBE2NL CAV1 ARF6 UQCR10 PSME1 UGGT1 KDELR2 NTM ITIH2 COX6B1 TGFBI ARPC5 UQCRHL ELOB MDH1 ACTBL2 CBR3 RAB35 ALDH9A1 MATR3 YWHAQ PHB2 PLP1 NSF ITIH4 HSPA6 H2BC11 SLC25A28 PFN2 NCEH1 TAGLN2 NAPG SSB RPS4Y2 TPPP3 AP2B1 ARHGDIA AK5 CDK2 CALML3 OCIAD1 HNRNPA1L2 FUS H1-5 ERO1A H2BC3 CHCHD3 CAPS DDAH1 SLC25A12 LPP RAB3C RPL4 DCLK1 VCAN ESD SH3GL2 SPTAN1 COMT NNMT BLVRB RTCB HDGF AK3 H2BC9 NHERF1 HLA-C PGK2 DENR RAC2 RPS3A RPS6 RPS27L SRSF5 SLC25A18 MT3 CKMT1A PABPC3 PPP2CA CDK15 TUBA8 EIF5AL1 HSPA4 PSMB7 RPL7 EFHD2 LAMTOR2 TMX1 KIF5B RPL12 FKBP2 GNAI1 RPL35 SF3B2 PGM1 CCT3 RAB2B GNB3 CTNNA2 TYMP PAICS PCMT1 RAN SYN1 PSMA1 CHI3L1 FASN KPNA4 NASP VDAC3 PPIAL4A RPSA BIN1 DECR1 S100A1 H2AC11 RPL24 PTPA SLC4A4 GSN COL5A1 H2AC21 CD47 CDK16 RBP1 LTA4H PLEC AP2M1 SNX3 HNRNPH3 STXBP1 BASP1 ACTN4 SLC25A3 GPS1 CLU ALDH1L1 ARPC1B CBR1 ATP5F1C RPS9 SYNCRIP FLNC PPP1CC GLRX PSMD1 TLN1 UBE2N UBQLN2 H1-10 ZYX AKR7A2 RPL21 PGM3 RPL32 SEC23A AHCY CDC42 MAPK1 FIS1 ALDH1A1 UGP2 COL1A2 PEDS1-UBE2V1 SCRN1 HP CEND1 ALDH6A1 NDUFV1 SLC1A3 PAFAH1B2 RAP1A SLC25A4 FH NUCLEOLIN CLIP2 PGK1 RANBP1 SET EPRS1 GOT2 RPS4X SIRPA ENO1 COX7A2 GMFG USP5 CDK4 ARPC1A UFM1 PPIAL4D TGM2 HSP90B1 GSTK1 LMNB2 GC RAB1A COPS6 RPL27 RAB5A MTURN HPX CALU BDH2 HSD17B10 SYN2 GNAO1 JCHAIN ACTR2 AKR7L GSPT1 C4A NDUFV2 RBMXL1 CALM3 ALDOA DES TPPP RAB18 HNRNPD H2AC1 FIGNL1 COL6A1 RHEB H2BC12L ARPC4 GNG2 TUBB CRYL1 RAP2B PLPP3 EEF1A2 H3-3A ACO2 PABPC1L HP1BP3 TRIM28 MT1X LASP1 GNB2 MAPRE3 RNH1 SPTBN1 RPL19 PSMD2 ATP6V1H RPS8 ARPC3 A1BG RTRAF CNTN1 RACK1 NUCKS1 SLC25A6 HMGB2 CKM RAB39A RRBP1 CBX3 SERPINC1 HLA-A RPS19 WDR1 HPCAL4 CANX PYGL H4C1 PEBP1 DYNLL2 VAPA PRDX3 OTUB1 PFDN5 RPS14 KDELR1 SFN TPD52L2 PSMC6 PSMA5 NEFH F2 OGDH RPLP1 PDCD6IP NAP1L1 DDX39B NAPA RAB5B ATP5PB CD59 ERP29 RAP1B RAP2C VPS29 FARSA MT2A ABAT ACTA1 CDS2 UQCRC2 HNRNPUL2 MIF NDUFB3 SFPQ IQGAP2 MAPK3 CLTC HSP90AB1 COX7C DSTN HMGN1 NCAM1 FABP5 PRKCA KATNAL2 CIRBP SUCLG1 SEC61A2 CKB DPP3 AKAP12 ANXA6 RPL13A GDI1 CDK18 UBA1 DDX19B A2M RALB HSPD1 ATP6V0D1 RPL22 PSAT1 S100A4 NEDD8-MDP1 SUMO3 U2AF2 DPYSL5 ACTC1 H2BC12 DLST IDH1 POTEE PRKACA NME1-NME2 MANF H2AJ TMSB4X LUC7L2 LETM1 HNRNPH2 GSTM1 RAB22A HBD GATD3 APOA1 GNG7 ZNF648 NARS1 TPI1 LMNB1 RPL30 ENO2 CDK9 PPP2R2A PPP1CB RALA RAB23 AP1B1 EHD3 RAB1B HSPA8 PKLR PSAP COX8A CCT4 PODXL H3-5 PDHB PRMT8 UBE2V2 AFM GSTM3 EZR SEPTIN5 ACTN1 GPNMB ADH5 RAB14 GLUD2 SH3BGRL3 GFAP COL6A2 XRCC5 ARF3 YWHAB CAPZA1 ATP2B3 HBE1 ASRGL1 IVD DNM1 OPCML ACADVL ALDOC GSTM5 NID2 SCP2 ARPC2 ALCAM SOD1 PTMS CORO1C SND1 MARCKS SYNGR2 MYH10 PRDX1 LRPAP1 PPBP HSPG2 CFB

Column: 11060_2025_5151_MOESM1_ESM.xlsx-S_Table_19-Unnamed_3
Genes (1054): VDAC1 DCTN2 ENPP6 CRYZ CAMK2A GLUL SLC25A5 LAMTOR2 RPL23 CAPN2 CUTA IQGAP2 USP5 HNMT ARL3 PSMB7 RPL35A ACTN4 COL4A2 LMAN1 RAB31 CCT8 EFHD2 ENO2 MYH9 RPL18 BZW1 APOE SRSF1 DPYSL2 KHDRBS3 SERPINB1 EEF2 OLA1 TOMM70 SEPTIN5 CHMP1A ERP44 APOC1 SERPIND1 HSPA4 AZGP1 RAC1 RPL11 CLIC1 ITPA G6PD NDRG1 OTUB1 ANXA11 HNRNPA0 RPL10A PGM1 CAMK2D EWSR1 RPL30 CKAP5 RTCB NAPA TBCB PFN2 SERPINF1 COL6A3 APOA2 CKB NES HM13 ARF6 SEC61G FGA CYB5R3 PTGES3 RALA MYL6 SLC1A2 SH3BGRL3 PFN1 HDGF YWHAQ PFDN5 TLN1 RPS19 COPB1 SEPTIN3 LARS1 STX1B CD99 STX1A TPD52L2 MAPK3 ACTR2 FBN1 TALDO1 OCIAD1 NPEPPS CORO1A CALD1 CSRP1 PKM MAOB RPL31 DARS1 IGL DSTN SRI TIMM13 HIBADH HSPA8 ATP5PO CHMP4B ADPRS PPA2 SLC25A1 RPL21 KTN1 GNAS CRYL1 PRDX5 LDHB ALDH7A1 EIF4A1 KARS1 ACADVL APOD OXSR1 GLS RPL7A PTRHD1 PDCD6IP HSPB1 ALDH2 CADM2 CSRP2 GFAP HBA1 ADH5 ALDOC GNG7 EIF4H CD9 LAMTOR1 EPB41L2 RAB7A TUBB4A PRDX3 ARHGDIA NEFL C1QBP LGALS3BP UGP2 ATP6V1B2 CALU ATP6V1C1 GPNMB TMEM205 PSME1 HACD2 RPL4 OGDH COX7A2 EIF2S1 RTN3 RPL22 GSTP1 PACSIN2 RPS3 PLPP3 DYNLL2 RUFY3 DNM2 ANK1 A1BG ATP5MK GLUD1 RAB8B PDIA3 MPO F2 MYH10 CRMP1 ARF4 SERPINB9 ANXA4 CAPG ATOX1 FAHD1 HEPACAM GPS1 SUB1 SEPTIN11 ILF2 PAFAH1B1 AGFG1 LCP1 GCA MAP2 TUBB3 COPS4 NUCKS1 GATM RPL34 AHCYL2 PRDX6 G3BP1 ETFA RPL38 S100A4 PEBP1 SEPTIN8 PSAT1 UQCRC2 UQCRC1 BCAP31 FLOT2 NCAM1 CAP1 NSFL1C CAV1 H1-0 DNM1 VAPA DBI CA1 MATR3 DDAH1 RPS9 PPIA PLP2 MAP4 PALM S100A8 RPL18A ALDH1A1 ATP5F1A WDR1 PHB2 GOT1 HP ERO1A SLC25A4 ARF5 CAST COX8A LGALS1 HSPG2 HNRNPH3 DENR H2AX DYNLRB1 MACROH2A1 BLVRA ANK2 AP2A1 ESD STXBP1 TUBB DNAJB11 AHSA1 LTF DDX17 ANXA7 TUBA4A IMMT COX4I1 IDH2 MAP1B VPS29 MTHFD1 YWHAB FKBP4 IPO5 REXO2 XRCC6 SEC31A RPL8 RAN COX5A EFEMP1 DYNC1LI2 RPSA C3 C9 PLCD1 NDUFA2 CRIP2 ENSA PEA15 NID2 PSMD11 ANXA5 PRNP BGN NQO1 CTNNB1 GDI2 VSNL1 PGK1 ALAD HNRNPK ATP6V1D GPD1L TPM1 RRBP1 SELENBP1 SNCA CPNE3 C4BPA GRHPR HBB RPS17 SFN TMED10 ATP5MG STOM MAP1A CFL2 RPL24 PA2G4 LMNB1 RO60 FABP7 EEA1 CCDC90B ITGB1 CHMP2A TUFM CHI3L1 AP2A2 GNG12 PEPD GSTK1 ACLY LRPAP1 YWHAE CNN3 DCLK1 SNX3 RPS14 HSPA12A RPL28 ADD1 STMN1 PCBP1 ACTN1 SYN1 THY1 ERP29 LGALS3 CNTN1 GBE1 RAB18 DLD TTR HSP90AB1 ALOX5AP ENOPH1 GAP43 GPM6A GNB1 YKT6 CALR HADH CD59 RBBP4 TNR TUBB4B SEPTIN7 IDH1 NASP S100A11 CA3 LRPPRC RPS20 SIRT2 FKBP5 GPX1 CTSG CTTN HNRNPL GPI PACSIN1 HK1 RTN4 CAPNS1 GANAB PSMD1 HNRNPA1 SKP1 HBD S100A16 SEC61B ATP1A3 ALYREF ERH TWF2 LETM1 PCMT1 YWHAZ ATP5PD ATP1A1 FARSB SSB RTN1 RAB10 GNAO1 MDH1 LPP COTL1 MOG YWHAH ISOC1 RPN2 TXNRD1 PRDX1 GNAI2 ATP5F1C PGRMC1 RAB14 TMT1A TNC ETFB COMT CCT6A HBE1 EZR VIM AQP1 CCT4 HIP1 PNP HNRNPM SFPQ P4HB WARS1 RPL3 RAB5C IDH3A HMGN1 PPBP ALDH5A1 COL1A2 TPT1 POSTN SARNP AHCYL1 SPTAN1 S100A6 ACO2 TPPP3 TAGLN ACAT1 SLC25A6 NNT CAPZA2 PDHA1 ZNF648 SDHA ARPC3 STIP1 RAB1A SPTBN1 PTPRZ1 MGST3 PAFAH1B2 PGM2L1 COX6C AKR7A2 H1-5 PSME2 ANP32A XRCC5 HLA-B VAT1 PSMC1 UFM1 ANXA1 SF3B1 RPL6 SLC16A1 AIFM1 B2M MDH2 ARHGDIB SRP14 FBXO2 FLOT1 TMEM109 GALK1 BASP1 CDS2 ADD3 HP1BP3 COPZ1 ILF3 EPB41L3 LANCL1 ATP1B2 ATP6V1E1 SLC25A28 ARPC1A ORM1 FKBP2 DAD1 FDPS SACM1L CORO1B SOD2 HSP90AA1 NAMPT CLIP2 SLC4A1 CMBL PARP1 HSD17B12 NDUFV1 HSD17B4 RARS1 ATP5PB PTBP1 PSMD3 ARPC1B ALDH1L1 ATP5ME AHSG SH3BGRL PFKP ATIC CRABP1 ABAT HNRNPDL RPS8 RPS5 APOA1 ITIH2 AP2M1 SLC1A3 ACAA2 PGAM1 COPG1 CHCHD3 YARS1 ASPH GPD2 RPS4X LAP3 COL1A1 RAB35 NEFH RPS7 SPCS2 SF3B2 DPYSL3 AP2B1 NT5E CD47 CORO1C U2AF2 YBX1 VAPB FH PCCB CISD1 AQP4 EIF3J APOB DPP3 PSMC4 KIF5B TF DYNC1I2 HNRNPF TPI1 PLIN3 ANXA6 APOC3 CCT3 NME1 ITIH4 SCRN1 PDHB FAU COL6A2 H1-4 ACOT13 BLVRB H1-10 AFG3L2 PLG CAPZB AFM TUBB2A NUTF2 FLNB HMGN4 HYOU1 RPLP1 CYCS FLNA APEX1 NAXE ATP6V1H CFL1 GAPDH HNRNPA3 CCDC124 SERPINA1 IQGAP1 RAB23 LGALSL MTPN SEPTIN9 ABHD10 FHL1 ANXA3 CS CYRIB PTGR1 TPM3 C5 GLOD4 PURA GLO1 RAD23B RPS11 VCAN MARCKS RIDA ELOB RPS2 MAPT TFG RTRAF ACP1 HSP90B1 SURF4 USO1 RPA1 MAT2A MT-CO2 PDIA4 DCN GLRX ATP2B4 NDUFB11 CFH LTA4H APEH PHB1 RUVBL1 PHPT1 SERPINC1 HACD3 CRKL DLST NAP1L4 ATP5F1D ALCAM FASN HADHA CNP CRK MARCKSL1 DPYSL4 DDAH2 LMNA GATD3 SBDS FSCN1 VTN PCBP2 AK3 BDH2 DECR1 PAICS BANF1 PLP1 UBE2L3 H1-3 PRDX2 CAT SEPTIN6 VCL EIF4E ALDH4A1 FGF1 ERLIN2 NDUFS3 YWHAG HSPE1 NDUFS1 NDUFA11 RANBP1 HMGA1 HADHB COL6A1 TPM4 HNRNPD CLTB PSMA6 STMN2 PPP5C DNM1L STRAP HPCAL1 CDC42 BCAN RPLP0 MT3 TSG101 RACK1 EIF3H H1-2 PPP2R1A LUC7L2 S100A1 ASRGL1 PAFAH1B3 PFKL RPL12 RPL19 SRSF5 CP PRKDC PTMA LUM PPIF UGGT1 SLC4A4 S100A12 MLEC PSMA7 TRIM28 APOA4 HAGH SSBP1 QKI SERBP1 FABP3 S100A10 GNG2 CEND1 SNRPA COX6B1 DPYSL5 ASS1 NEFM DUSP3 GBP1 UBA1 AK1 CFB NDUFB3 AHCY SNRPE UCHL1 ANP32E BIN1 RPS13 PODXL ATP5PF AP2S1 S100A13 NHERF1 CCT7 ATP5F1B DHX9 EMILIN1 ARPC5 TAGLN2 TIMM9 HINT1 RCN1 DBNL AGT MOGS SRSF7 TMED2 HNRNPH1 RPS23 LDHA WASL GSPT1 RPS18 PHGDH TAGLN3 MTURN CBR1 GSTO1 ECH1 PYGL INA PSMC6 PSAP RSU1 FABP5 SNCB AKR1B1 CD81 CAND1 RPS3A COPA ARPC2 PLS3 RPL5 PON1 TKT PGM2 RNH1 APRT MXRA7 UQCR10 GOT2 IGLL5 SLC25A11 IMPDH2 MGST1 LRRC47 PARK7 NDUFV2 COXFA4 CSTB SLC25A3 SEC22B ALDH6A1 IPO7 PAK2 QDPR RNPEP RPLP2 TYMP PSMA1 RPL7 ALDH9A1 LSAMP KNG1 MVP KATNAL2 MANF SRP9 F13A1 CLIC4 DNAJA1 RPS6 CNDP2 PSMC3 RPS16 ATP1B1 PSMD2 NDUFS4 ATP1A2 UBA6 TPPP PRKAR2A TCP1 SEC23A ATP6V1A CCT2 ELAVL1 NUCLEOLIN APMAP EEF1D ATP2B1 NSF HNRNPA2B1 TMX1 PGD LRP1 H4C1 ENO1 REEP5 GYG1 SNCG GNB2 LAMP1 SERPINH1 ARHGAP1 TOMM20 BSG ITIH1 PSMB6 RPL13 RPL9 RAB6B GC DYNLL1 CKAP4 CST3 DYNC1H1 RUVBL2 PSMC2 MAPRE1 HSD17B10 A2M UBQLN2 HSPD1 SSR1 LMNB2 VDAC3 COL4A1 AGRN PSMA5 MAPK1 TXN CD14 MSN LANCL2 NUDC HEBP1 NDRG2 TXNDC5 CTSD AK2 PDIA6 SHMT2 TGM2 KHSRP PGM3 SCP2 PFDN4 HSPA5 SYNCRIP HNRNPC ACTR3 PTMS HPX NAPG RPL29 SNRPD2 HMGN2 CLU EIF4G1 GSS SERPINA3 NPM1 PYGB RPN1 RHEB SCARB2 VPS35 RDX NAP1L1 LMAN2 GSN ZYX SERPING1 CCT5 FGB AHNAK GSTZ1 PPP2CA COL3A1 CTSB RBMX PRDX4 NONO AARS1 TGFBI PRKCSH IMPA1 GSTM2 UBE2V1 HMGB2 OXCT1 FGG TXNL1 FN1 PSMD14 KPNB1 CA2 FARSA CD44 CRYAB PPIB CLTA GDI1 SAE1 MBP CYB5B CIRBP VCP HNRNPR SYNGR2 CDC37 RAB2A RPS25 RPL23A COX5B LASP1 AKR1A1 DDOST S100B COX7C CAPZA1 TUBB2B DLAT UQCRB KRAS ATP2A2 GSTM3 HSPA9 HPRT1 HNRNPU DNAJA2 CDC42EP4 MT2A PDAP1 RALY SLC25A12 AKAP12 HBA2 ANXA2 COPB2 TRIM33 CAPN1 PPP2R2A WDR11 RAB1B SFXN1 EPHX1 IVD RPL35 FLNC C1QC RPL32 CANX TMPO NARS1 ANKFY1 FKBP3 EEF1G PPA1 SUMO2 FIS1 SUCLA2 SOD1 PRKCA ALDOA NACA PICALM CLTC RPL14 SLC3A2 PGLS AK4 SND1 GET3 PFKM SIRPA LAMC1 NNMT PLEC GLTP SUCLG1 VDAC2
